Gene lists read by software from the paper's tables and supplementary files (Rummagene). Names were converted to human gene symbols, whatever the organism studied; row order is not kept.

Genes (8): BSG CDK1 CDKN1B GAPDH MMP1 TSPAN8 TWIST1 VEGFA
Column: v1.xml-Table_5-Gene

Paper: PMC13516653
